Paper: PMC9886283 (part 119 of 238)
Gene lists read by software from the paper's tables and supplementary files (Rummagene). Names were converted to human gene symbols, whatever the organism studied; row order is not kept.

Column: Table1.XLSX-target_module_dn_symbol-Unnamed_75
Caption: Click here for additional data file
Genes (2360): A2M A4GALT AAK1 AATF ABAT ABCA1 ABCC10 ABCD2 ABCF2 ABCF3 ABCG4 ABHD10 ABHD18 ABHD8 ABI2 ABR ACACA ACACB ACADS ACADSB ACADVL ACAP1 ACAT1 ACLY ACO2 ACOT11 ACOT13 ACP6 ACSBG1 ACSF2 ACTR10 ACTR1A ACVR1B ADAM30 ADAM9 ADAMDEC1 ADAMTS2 ADAMTS6 ADAMTSL2 ADAP2 ADARB1 ADCY2 ADCY3 ADD1 ADGRA2 ADGRE2 ADGRE5 ADGRL2 ADGRL4 ADIPOQ ADK ADO ADORA1 ADORA3 ADTRP AFDN AFG3L2 AGA AGAP1 AGAP2 AGBL5 AGGF1 AGO4 AHSA1 AIDA AIMP2 AIRIM AK4 AKAP10 AKAP11 AKAP12 AKAP5 AKR1A1 AKR1B10 AKR1C3 AKR7A2 AKR7A3 AKT1 AKTIP ALAD ALAS1 ALCAM ALDH3A1 ALDH6A1 ALDH9A1 ALDOA ALG8 ALOX12 ALPK1 AMBRA1 AMD1 AMDHD2 ANGEL1 ANGPT1 ANGPT2 ANGPTL4 ANK3 ANKMY1 ANKMY2 ANKRA2 ANKRD1 ANKRD26 ANP32A ANP32B ANP32E ANPEP ANXA4 ANXA5 ANXA7 ANXA9 AOC2 AOX1 AP1S2 AP2M1 AP2S1 AP5Z1 APAF1 APBA3 APBB3 APEH APEX1 APH1A APLNR APLP1 APLP2 APP APPL1 ARAP3 ARCN1 ARF1 ARF4 ARF5 ARFIP2 ARG2 ARHGAP1 ARHGAP11A ARHGAP26 ARHGAP29 ARHGEF11 ARHGEF15 ARID4A ARID4B ARID5A ARIH1 ARL14 ARL2 ARMCX4 ARMCX6 ARNT2 ARPC3 ARPP19 ARSA ARSB ASB6 ASCC3 ASGR1 ASIC3 ASPM ASPSCR1 ASS1 ATAT1 ATF1 ATF4 ATF5 ATF6 ATG101 ATG2A ATOX1 ATP10B ATP11B ATP13A1 ATP1A2 ATP1B1 ATP1B3 ATP2C1 ATP5F1A ATP5F1D ATP5MC2 ATP5MF ATP5MJ ATP6AP1 ATP6AP2 ATP6V0A1 ATP6V0B ATP6V0E1 ATP6V0E2 ATP8A2 ATPAF2 ATRNL1 AURKA AURKAIP1 AURKB AUTS2 AVPR1A AXL AZIN1 B3GALT2 B3GAT3 B3GNT3 B4GALNT1 B4GALT3 B4GAT1 B9D1 B9D2 BABAM1 BACE2 BAG3 BAMBI BASP1 BAZ1A BAZ2A BBS7 BBS9 BCKDHB BCKDK BCL10 BCL7B BCL9 BCLAF1 BCS1L BDH1 BEND5 BET1 BEX3 BFSP1 BID BIRC5 BLM BLMH BMAL1 BMAL2 BMERB1 BMI1 BMP7 BMS1 BNIP3 BOP1 BPNT2 BPTF BRCA1 BRCA2 BRD2 BRD7 BRPF1 BRWD1 BSN BST2 BTBD1 BTBD2 BTBD8 BUB1 BUB3 BUD23 BUD31 BYSL C11orf58 C1GALT1C1 C1QA C1QBP C1QTNF1 C1orf174 C1orf216 C2 C2CD3 C2CD5 C3AR1 C3orf18 C6orf62 C9orf40 CA14 CABIN1 CACNA2D3 CACNB4 CACNG2 CAD CALCOCO1 CALCOCO2 CALHM2 CALU CAMK1G CAMSAP2 CAMTA2 CAND1 CANT1 CANX CAP1 CAPN10 CAPN11 CAPZA2 CARD14 CARHSP1 CARS1 CASKIN2 CASP5 CASS4 CASZ1 CAT CAV2 CBFB CBLN1 CBR1 CBR4 CBS CBX3 CCDC102B CCDC121 CCDC134 CCDC186 CCDC59 CCDC81 CCDC85B CCIN CCL11 CCL16 CCL22 CCN5 CCNA2 CCNB2 CCND1 CCNE1 CCNI CCR5 CCT2 CCT4 CCT5 CCT7 CD151 CD22 CD248 CD300A CD37 CD4 CD44 CD47 CD5 CD7 CD81 CD93 CDC20 CDC25A CDC25B CDC25C CDC42 CDC42EP4 CDC42SE1 CDC73 CDCA3 CDCA8 CDH11 CDH2 CDH3 CDH8 CDIP1 CDK1 CDK10 CDK2AP1 CDK2AP2 CDK4 CDK7 CDKL1 CDKL2 CDKN1A CDKN2D CDKN3 CEACAM6 CEBPG CELSR2 CENPA CENPB CENPC CENPF CENPN CEP15 CEP170 CEP68 CEP85 CERS6 CES2 CETN3 CFAP46 CFI CGRRF1 CHCHD3 CHD4 CHMP4A CHMP6 CHORDC1 CHPF2 CHPT1 CHRDL1 CHST2 CIAO3 CIDEC CISH CIZ1 CKAP2 CKAP5 CKS2 CLASRP CLCN5 CLCN6 CLDN11 CLDN5 CLDN7 CLEC16A CLEC2D CLEC5A CLIC1 CLIC2 CLIC4 CLINT1 CLIP3 CLN6 CLP1 CLPP CLTC CLTCL1 CLUH CMC2 CMKLR1 CNDP2 CNIH1 CNIH4 CNKSR1 CNN2 CNOT4 CNOT6 CNOT7 CNP CNR2 CNTN2 COA1 COASY COG4 COG7 COIL COL14A1 COL1A1 COL4A4 COL8A2 COLEC12 COLQ COMMD4 COPB2 COPS4 COPS6 COPS8 COPZ1 COPZ2 COQ2 CORO1C COTL1 COX15 COX16 COX5B COX6B1 COX7A1 COX7C COX8A COXFA4 CP CPE CPLANE1 CPLX2 CPNE3 CPSF6 CREB3L2 CREBBP CREG1 CRELD1 CRH CRIPT CRK CRKL CRLF3 CRMP1 CRTAP CRTC1 CRY2 CRYBG2 CRYZ CSDC2 CSE1L CSF1 CSK CSNK2A2 CSPG4 CSPG5 CSRNP2 CSRNP3 CSRP1 CSTF1 CTCF CTDSP1 CTF1 CTSD CTSL CTSS CUEDC2 CUL7 CUL9 CX3CR1 CYB5R1 CYB5R3 CYC1 CYCS CYLD CYP2C9 CYP7B1 CYREN CYTH1 CYTH3 DAAM1 DAG1 DAGLA DAP3 DAPP1 DAZAP1 DCAF11 DCAF8 DCHS1 DCK DCLK2 DCLRE1A DCLRE1C DCPS DCTD DCX DDAH1 DDN DDT DDX10 DDX18 DDX21 DDX23 DDX24 DDX3Y DDX46 DDX47 DDX49 DDX50 DDX52 DECR1 DEDD DEFB1 DEGS1 DEK DELE1 DENND1B DENND3 DENR DEXI DFFA DGLUCY DHCR24 DHODH DHX15 DHX58 DHX9 DIAPH1 DIMT1 DIPK1A DIXDC1 DKC1 DKK3 DLD DLGAP5 DNAI4 DNAJA2 DNAJA3 DNAJB1 DNAJB4 DNAJB6 DNAJC16 DNAJC28 DNAJC7 DNAJC8 DNASE2 DNM1 DNM1L DOC2A DOK5 DPEP2 DPF1 DPH2 DPP6 DPY19L1 DPYSL2 DRAP1 DRC3 DRG2 DTL DTX4 DTYMK DUOX2 DUSP10 DUSP11 DUSP14 DUSP3 DUT DVL1 DVL2 DXO DYM DYNC1H1 DYNLL1 DYNLT1 E2F3 E2F8 E4F1 EAF2 EAPP EBAG9 EBNA1BP2 EBP ECHS1 ECI2 ECPAS ECT2 EDEM1 EDEM2 EDN1 EDRF1 EEA1 EED EEF1A1 EEF1D EFNA1 EFNA5 EFS EGFL6 EGLN3 EHD3 EHMT1 EI24 EIF2B3 EIF2S1 EIF2S2 EIF2S3 EIF3B EIF3K EIF4A1 EIF4A3 EIF4EBP1 EIF4G2 EIF5 EIF6 ELAVL1 ELAVL4 ELOB ELOVL5 ELP1 EMC1 EML4 EMSY EMX2 ENO1 ENOPH1 ENPP2 ENPP4 ENTREP1 ENTREP2 EPAS1 EPB41L2 EPB41L3 EPB41L4A EPHA5 EPHB1 EPN2 EPRS1 EPS15 EPS15L1 EPS8 ERBB2 ERBB3 ERCC8 ERGIC3 ERO1A ESD ESRRA ETFB ETV3 EVA1B EXO1 EXOSC4 EXOSC9 EXT1 EXTL3 EZH2 F2R FAAP100 FABP3 FABP4 FABP5 FAF2 FAHD2A FAM131A FAM20B FAM216A FAM3A FAM50A FANCA FANCI FANCL FASN FASTKD2 FAU FBN2 FBXL18 FBXO40 FBXO41 FBXO5 FBXW11 FCGBP FCGR2B FDFT1 FEM1B FEN1 FEZF2 FGF12 FGF5 FGF7 FGFR1 FGR FH FHL2 FHL5 FIBP FIG4 FILIP1L FJX1 FKBP10 FKBP1A FKBP3 FKBP4 FKBP5 FKTN FLNC FLOT1 FLOT2 FMO3 FMOD FN1 FN3KRP FOLR3 FOSL1 FOXI1 FOXK2 FOXN3 FPGT FPR3 FRAT2 FRG1 FRK FRYL FSCN1 FSTL1 FSTL3 FTL FXYD6 FZD1 FZD2 FZD4 FZD9 G3BP1 G6PC3 GAA GABARAPL2 GABPB1 GABRA3 GABRA4 GABRG3 GAD2 GAGE1 GALK1 GALNS GALNT1 GALNT11 GALNT12 GANAB GAPVD1 GAS1 GAS6 GATD3 GATM GCLM GDAP2 GDF15 GDI1 GEMIN2 GET1 GFRA2 GFUS GGH GGNBP2 GGT5 GIGYF2 GINS2 GIPC1 GJA1 GJA5 GJC2 GLB1 GLIPR1 GLO1 GLOD4 GLRX2 GLRX3 GLRX5 GMEB2 GMFB GMPR2 GNA11 GNA13 GNAI2 GNAI3 GNAS GNB1 GNB1L GNB5 GNG11 GNG12 GNG13 GNG4 GNPDA1 GNPTAB GNRH1 GOLGA5 GOLIM4 GOLPH3 GOLPH3L GOLT1B GOSR2 GPAA1 GPATCH2L GPATCH8 GPD1L GPI GPLD1 GPR143 GPR162 GPR37 GPR37L1 GPR65 GPRASP3 GPSM3 GPX1 GRAP2 GRB7 GREB1L GRHL2 GRK3 GRK5 GRM3 GRN GRWD1 GSDMB GSDMD GSK3B GSS GSTA3 GSTA4 GSTO1 GSTZ1 GTF2A2 GTF2H5 GTF2IRD1 GTF3C4 GTPBP4 GTPBP8 GTSE1 GUSB GZMK H1-3 H2AC13 H2BC21 H3-3B HACD3 HADH HAGH HAPLN2 HAT1 HAUS4 HAUS5 HBP1 HCN2 HDAC2 HDHD3 HEATR3 HEBP2 HES2 HFE HHAT HIF3A HK1 HK3 HLA-E HLTF HMG20B HMGB1 HMGB3 HMGCS1 HMGN5 HMGXB4 HMMR HMOX1 HNRNPA2B1 HNRNPD HNRNPDL HNRNPF HNRNPK HNRNPR HOMER1 HOOK2 HOXA1 HOXA3 HOXA5 HOXB5 HOXC5 HOXD11 HPD HPF1 HPRT1 HPSE2 HRK HS3ST3A1 HSD17B10 HSD17B11 HSD17B2 HSD17B8 HSP90AA1 HSPA12A HSPA13 HSPA14 HSPA1A HSPA4L HSPA8 HSPA9 HSPB1 HSPB3 HSPBP1 HSPD1 HSPG2 HYOU1 IARS2 ICAM3 ICMT IDH1 IDUA IFFO1 IFNAR1 IFNGR2 IFRD2 IFT140 IGSF6 IK IKBKG IL10RA IL12RB2 IL13RA1 IL17RC IL1A IL36R IL36RN ILK IMP3 IMPA2 IMPDH1 ING1 INHBA INPP5K INSIG1 INSL3 INTS14 INTS3 INTS8 INTS9 INVS IP6K2 IPO13 IQCB1 IRF9 IRS1 ISOC2 IST1 ITCH ITFG1 ITGA1 ITGA2 ITGA8 ITGB4 ITGB5 ITPR1 ITSN1 JCAD JMJD6 JPT1 KARS1 KAT5 KAT6A KATNIP KBTBD2 KCNA5 KCNAB1 KCNB1 KCNC4 KCND1 KCNG1 KCNH2 KCNH6 KCNIP1 KCNJ10 KCNJ2 KCNJ3 KCNJ4 KCNJ6 KCNJ9 KCNMB1 KCNN1 KCNN3 KCNQ2 KCTD17 KCTD5 KCTD7 KCTD9 KDELR2 KDM1A KDM3A KDM6A KDR KHDRBS1 KIAA0319 KIF11 KIF14 KIF15 KIF17 KIF1A KIF20A KIF22 KIF2A KIF2C KIF3A KIF4A KIN KIRREL1 KL KLF13 KLF8 KLHDC2 KLHDC4 KMT2A KMT5B KNL1 KPNA2 KPNA3 KPNA4 KREMEN2 KRR1 KRT10 KRT18 KRT23 KRT32 KRT37 KRT6B KRT9 KYAT3 LAGE3 LAIR1 LAMA4 LAMB1 LAMB4 LAMC1 LAMC2 LAMC3 LAMP2 LANCL1 LAPTM5 LASP1 LATS1 LBP LBR LCMT1 LDB3 LDLR LEPR LGALS3BP LHCGR LILRB5 LIMCH1 LIMK2 LLGL2 LNPEP LOXL1 LPAR2 LPAR3 LRBA LRCH4 LRFN3 LRIG2 LRPAP1 LRRC17 LRRC59 LRRK1 LRRN2 LSAMP LSM1 LSM3 LSM4 LSM5 LSM7 LSM8 LTA4H LUZP2 LY6H LYL1 LYPLA1 LYRM1 LYRM2 LZTS1 MACF1 MAD2L1 MADCAM1 MALL MAN2A1 MAN2A2 MAN2B1 MAN2B2 MAN2C1 MANF MAOA MAP2K2 MAP2K3 MAP2K7 MAP3K12 MAP3K13 MAP3K4 MAP3K7 MAP3K7CL MAP3K9 MAP4K2 MAPK1IP1L MAPK6 MAPK7 MAPK8IP1 MAPK8IP2 MAPK8IP3 MAPK9 MAPKAPK2 MAPKAPK3 MAPRE3 MARCKS MARCKSL1 MAST2 MAT2B MAVS MB MBOAT7 MBTD1 MC4R MCAT MCF2 MCFD2 MCM2 MCMBP MCOLN3 MCRS1 MDN1 ME1 ME2 MEAF6 MED14 MED22 MEF2A MEIS2 MEN1 METAP1 METTL13 METTL9 MFAP3L MFNG MFSD6 MGAT2 MGAT3 MGAT4A MGLL MGMT MICALL1 MID2 MIF MILR1 MIOS MKNK1 MKNK2 MKRN2 MLEC MLLT10 MLLT11 MMP12 MMP2 MMP27 MOB1A MOBP MOG MORC3 MORC4 MPC2 MPDU1 MPDZ MPHOSPH9 MPPED1 MPZL1 MPZL2 MR1 MRPL12 MRPL13 MRPL17 MRPL18 MRPL19 MRPL20 MRPL22 MRPL24 MRPL28 MRPL35 MRPL39 MRPL40 MRPL44 MRPL48 MRPL58 MRPS12 MRPS16 MRPS18B MRPS2 MRPS33 MRPS34 MRPS35 MRPS7 MSH2 MSRB2 MSX1 MT2A MTCH2 MTERF3 MTFR1 MTHFD2 MTIF2 MTMR2 MTMR6 MTNAP1 MTRR MUL1 MVK MYBL1 MYCBP MYCT1 MYF5 MYL12B MYO16 MYO19 MYO1C MYO6 MYOM1 MYOM2 MYT1L MZT2A N4BP2L1 N4BP3 NAA50 NABP1 NACA NADSYN1 NAGA NAIP NALF1 NAP1L1 NAT9 NCAPG NCAPG2 NCAPH NCBP1 NCBP3 NCKIPSD NCOA1 NCOA4 NCR3 NDEL1 NDP NDRG1 NDUFA9 NDUFB2 NDUFB3 NDUFB6 NDUFS1 NDUFS7 NDUFS8 NDUFV1 NECAB2 NECAP2 NEDD9 NEK2 NENF NEO1 NES NET1 NETO2 NEUROD2 NF2 NFATC2IP NFE2 NFIL3 NFKB1 NFKBIA NFYA NFYB NHLH2 NHP2 NIPAL2 NIPAL3 NIPSNAP1 NISCH NIT1 NKX3-1 NLGN4X NLRP1 NLRP3 NLRX1 NMD3 NME4 NME5 NME6 NMI NMU NNAT NNT NOAZFP NOC2L NOL4 NOL6 NOL8 NONO NOP14 NOP2 NOP56 NOS3 NOTCH4 NOX4 NPC2 NPEPL1 NPM1 NPR1 NQO1 NR1D2 NR2F2 NR4A3 NR5A2 NR6A1 NRDC NRDE2 NRIP1 NRN1 NSA2 NSDHL NSF NSG1 NSL1 NSMF NTSR2 NUCB1 NUCKS1 NUCLEOLIN NUDCD3 NUDT13 NUDT6 NUP107 NUP188 NUP37 NUP43 NUP54 NUP58 NUP62 NUP85 NUP88 NUSAP1 NVL NXN NXT1 OAT OCRL OGFR OGG1 OLA1 OLFML1 OLFML3 OR12D2 ORC3 ORC6 ORMDL2 OSBPL10 OSBPL3 OSMR OSTM1 OXA1L OXSR1 P2RY14 P3H1 PA2G4 PAAF1 PACC1 PACS1 PACSIN2 PAF1 PAFAH1B1 PAICS PAK3 PAK4 PAK5 PANK4 PAQR3 PAQR4 PARG PARP2 PARP3 PAWR PAX8 PAXBP1 PCBD1 PCBP1 PCBP2 PCCB PCDH1 PCDH7 PCK2 PCLAF PCM1 PCNA PCNP PCNT PCSK6 PCYOX1 PCYOX1L PDCD1LG2 PDCD6IP PDE4A PDE5A PDE6B PDGFRB PDHX PDIA6 PDLIM2 PDLIM3 PDPN PDPR PDS5A PDZK1IP1 PEG10 PEMT PEX26 PEX5L PFAS PFDN5 PFKFB1 PFKL PFKP PFN1 PGAM1 PGM1 PGPEP1 PGRMC1 PHB1 PHB2 PHF1 PHF24 PHF3 PHIP PHKB PHKG1 PI4K2A PIAS3 PICK1 PIERCE1 PIGK PIGQ PIK3CA PIK3CD PIK3IP1 PIK3R4 PIK3R5 PILRA PIN4 PINK1 PIP4K2A PIP4K2B PITPNB PJA2 PKM PKMYT1 PKN1 PLA2G12A PLA2G15 PLA2G4A PLCB4 PLCD1 PLCG1 PLCL1 PLEKHA2 PLEKHG6 PLEKHM1 PLEKHO2 PLGRKT PLIN2 PLK1 PLN PLOD2 PLPP3 PLVAP PLXNA2 PLXNB3 PMAIP1 PML PMP22 PMPCA PNKP PNMA1 PNMA8A PNN PNP POLA2 POLD4 POLE2 POLQ POLR1F POLR2D POLR2G POLR2I POLR2K POLR2L POLR3G POMP POMT2 POP1 POP5 POR POU3F2 PPAT PPFIA3 PPIA PPID PPIE PPIH PPIP5K1 PPM1E PPM1G PPP1CA PPP1CB PPP1CC PPP1R10 PPP1R12A PPP1R13B PPP1R14B PPP1R1A PPP1R37 PPP1R7 PPP1R8 PPP2R1A PPP2R2A PPP2R3C PPP2R5C PPP3CA PPP4C PRAF2 PRDM13 PRDM2 PRDM5 PRDX1 PRDX3 PRDX4 PRF1 PRIM2 PRKAR2A PRKCSH PRORP PRPF19 PRPF4 PRPS1 PRPS2 PRPSAP1 PRR14 PRR7 PRSS16 PRSS23 PRSS53 PRUNE1 PRUNE2 PSIP1 PSKH1 PSMA7 PSMB3 PSMB4 PSMB5 PSMB6 PSMB7 PSMB9 PSMC4 PSMD11 PSMD13 PSMD2 PSMD3 PSMD4 PSMD8 PSMD9 PSME1 PSME2 PSME3 PSMF1 PSMG2 PSRC1 PTCD2 PTCH2 PTGER2 PTGES2 PTGES3 PTGS1 PTK2 PTOV1 PTP4A1 PTPN12 PTPN22 PTPN7 PTPN9 PTPRCAP PTPRF PTPRH PTPRK PTRH2 PUF60 PURA PUS1 PUS7 PWP1 PXDC1 PXMP2 PXN PYGL QTGAL QTMAN R3HCC1L RAB11B RAB15 RAB1B RAB20 RAB26 RAB31 RAB32 RAB5A RAB5C RABAC1 RABGAP1L RABIF RACGAP1 RACK1 RAD23B RAD51AP1 RAD9A RAE1 RALGPS2 RAN RANBP1 RANBP2 RANBP3 RAP2B RAP2C RAPGEF4 RASA2 RASA3 RASSF1 RBBP4 RBBP7 RBKS RBM23 RBM8A RBPMS RCAN2 RCC1L RDH11 REEP1 REEP5 RELB RENBP RER1 REXO2 RFC2 RFC3 RFC4 RFX3 RFX5 RGCC RGN RGP1 RGS1 RGS11 RGS3 RHBDL1 RHCE RHOA RHOD RHOH RIC3 RIOK3 RMDN1 RMI1 RMND1 RNASEH1 RNASEH2A RND3 RNF114 RNF14 RNF187 RNF19B RNF2 RNF220 RNF31 RNF38 RNF40 RNF44 RNMT RNPS1 ROBO3 RPA1 RPA3 RPAP1 RPIA RPL10 RPL11 RPL12 RPL14 RPL15 RPL17 RPL18 RPL19 RPL22 RPL26 RPL26L1 RPL27 RPL27A RPL28 RPL29 RPL3 RPL30 RPL31 RPL36AL RPL7A RPLP0 RPLP1 RPLP2 RPN1 RPN2 RPS12 RPS13 RPS14 RPS15A RPS16 RPS2 RPS23 RPS27 RPS29 RPS3 RPS4X RPS4Y1 RPS6 RPS6KA1 RPS6KA6 RRAGD RRM1 RRP1 RRP1B RRP8 RTF2 RTN4 RTRAF RUSC2 RUVBL1 RXYLT1 S100A13 S100A14 S100A2 S100P SAC3D1 SACM1L SACS SALL2 SAMM50 SAMSN1 SAP30 SARAF SARDH SCAF8 SCAMP3 SCAND1 SCAP SCARB1 SCARF1 SCD SCG5 SCN2B SCN3B SCN4A SCP2 SDC1 SDF4 SDHB SEC11A SEC13 SEC16A SEC23IP SEC24B SEC61A1 SECISBP2L SEH1L SEL1L SELENOW SELPLG SEMA3C SEMA6A SEMA6C SERBP1 SERINC3 SERP1 SERPINA1 SERPINA7 SERPINB4 SERPINB6 SERPINB7 SERPINB9 SERPINH1 SETBP1 SETD5 SETDB1 SETMAR SF1 SF3A3 SFPQ SFSWAP SGCB SGCE SGCG SH2B2 SH3BGR SH3BGRL3 SH3GLB1 SHANK2 SHB SHLD2 SHOC2 SIGIRR SIGLEC8 SIGLEC9 SIRPA SIRT2 SIRT4 SIRT5 SKIC2 SKIC8 SLAMF1 SLC11A1 SLC12A8 SLC14A2 SLC16A3 SLC19A1 SLC1A1 SLC1A6 SLC20A2 SLC22A3 SLC25A1 SLC25A10 SLC25A13 SLC25A32 SLC25A37 SLC25A44 SLC25A46 SLC25A6 SLC27A5 SLC28A3 SLC2A1 SLC2A11 SLC34A2 SLC35A1 SLC35A2 SLC35B1 SLC35F2 SLC35H1 SLC39A4 SLC3A2 SLC43A3 SLC44A4 SLC4A2 SLC4A3 SLC6A13 SLC6A16 SLC6A8 SLC6A9 SLC7A1 SLC7A8 SLC8A1 SLC8A2 SLC9A5 SLC9A7 SLCO3A1 SLIRP SLIT1 SMAD2 SMARCA4 SMARCC1 SMARCC2 SMARCE1 SMC2 SMC4 SMIM8 SMNDC1 SMPDL3A SNAPC5 SNCAIP SNCG SNRPB SNRPD3 SNRPE SNRPG SNRPN SNTA1 SNTB2 SNU13 SNX10 SNX13 SNX16 SNX17 SNX3 SNX5 SNX6 SOCS7 SOD3 SORBS2 SORD SORT1 SOX13 SOX15 SOX2 SOX4 SP140 SPAG4 SPAG5 SPATA20 SPATS2L SPC25 SPCS1 SPDL1 SPG21 SPOCK3 SPON1 SPON2 SPOP SPR SPSB3 SQLE SQSTM1 SREK1IP1 SRGAP2 SRGAP3 SRM SRP14 SRP54 SRP72 SRPX SRRM2 SRRT SRSF3 SRSF7 SSB SSBP1 SSNA1 SSRP1 SSX7 ST18 ST7 ST8SIA3 ST8SIA4 STAMBP STC2 STK10 STK17A STK25 STK39 STK4 STMN1 STMN3 STOM STOML2 STON1 STUB1 STUM STXBP5L STYK1 SUCLA2 SUMO3 SUPT16H SUPT20H SUPT6H SUPV3L1 SUSD5 SYK SYN1 SYNE2 SYNGR2 SYNGR3 SYNJ1 SYP TACC3 TACSTD2 TAF4B TAGLN2 TAL1 TAP1 TAPBPL TARBP2 TAS2R16 TATDN2 TAX1BP1 TAX1BP3 TBC1D30 TBC1D4 TBC1D8 TBCB TBCE TBKBP1 TBP TBX6 TCAF1 TCEA1 TCEA2 TCERG1 TCF4 TCFL5 TCP1 TCTN3 TDP1 TEFM TELO2 TENM3 TENT4A TEP1 TERF2IP TESK1 TEX14 TEX264 TFB2M TFCP2 TFDP1 TFEC TGFB3 TGFBR3 TGS1 THBD THBS1 THG1L THOC2 THOC7 THTPA TIMELESS TIMM10 TIMM17A TIMM17B TIMM9 TIMP4 TKT TLE1 TLE5 TLR1 TM9SF2 TM9SF3 TMBIM1 TMBIM4 TMBIM6 TMC5 TMCO1 TMED10 TMEM109 TMEM11 TMEM120B TMEM140 TMEM151B TMEM160 TMEM161A TMEM164 TMEM185B TMEM222 TMEM230 TMEM231 TMEM243 TMEM248 TMEM255A TMEM33 TMEM35A TMEM40 TMEM45A TMEM50A TMEM53 TMEM97 TMEM9B TMPO TNFAIP3 TNFAIP6 TNFRSF11A TNFSF12 TNN TNPO1 TNPO2 TNXB TOB2 TOM1L1 TOM1L2 TOMM34 TOMM70 TOP1 TOP2A TOP2B TOR1A TOR1B TP53AIP1 TP53BP2 TP73 TPBG TPD52L2 TPI1 TPM2 TPM4 TPX2 TRADD TRAF5 TRAF6 TRAM2 TRAP1 TRAPPC12 TRAPPC3 TRAPPC6A TREM2 TREX2 TRIB1 TRIB2 TRIB3 TRIM14 TRIM23 TRIM26 TRIM28 TRIM3 TRIM31 TRIM46 TRIM5 TRIM8 TRIP13 TRIT1 TRMT1L TRMT61A TRO TRPC4 TRPC6 TRPS1 TSC22D3 TSEN2 TSKU TSLIG3A TSNAXIP1 TSPAN6 TSPAN7 TSPYL4 TSR3 TTBK2 TUBA1B TUBB TUBB3 TUBB4B TUBB6 TUBG1 TUT1 TWF2 TXK TXLNA TXNDC9 TXNL4A TXNRD1 TXNRD3 TYK2 TYMS U2AF1 U2AF2 UAP1 UBA1 UBAP1 UBAP2 UBE2C UBE2D3 UBE2D4 UBE2E1 UBE2M UBE2Q1 UBE2S UBE2V2 UBE2Z UBE3B UBE3C UBIAD1 UBR4 UBR5 UBTD1 UBXN6 UCHL1 UCHL3 UCKL1 UCN UGCG UGDH UGGT1 UIMC1 ULK2 UMPS UNC119B UNC50 UNC5C UNKL UQCR10 UQCRFS1 URB1 URB2 URM1 UROS USB1 USO1 USP1 USP25 USP27X USP34 USP6NL UTP18 UTP3 UTP6 UXT VAC14 VAPA VAPB VASH1 VAT1 VAV1 VBP1 VDAC1 VDAC2 VEGFA VEZF1 VGLL4 VIPAS39 VPS13D VPS35 VPS52 VPS53 VWA8 WASHC3 WASHC4 WASL WBP4 WDCP WDR1 WDR12 WDR19 WDR37 WDR6 WDR82 WHRN WIPF2 WNT4 WNT5A WSB1 XAB2 XKR8 XPNPEP2 XPO1 XPO7 XRCC5 XYLT2 YAF2 YBX3 YIF1A YIPF6 YKT6 YLPM1 YRDC YTHDC1 YTHDF1 YTHDF3 YWHAH ZBP1 ZBTB11 ZBTB22 ZBTB44 ZCWPW1 ZDHHC11 ZDHHC13 ZDHHC18 ZDHHC6 ZDHHC7 ZEB2 ZFC3H1 ZFP2 ZFP30 ZFP36 ZFP36L1 ZFP69B ZFTRAF1 ZFYVE26 ZKSCAN4 ZKSCAN8 ZMAT5 ZMYM1 ZMYND8 ZNF132 ZNF142 ZNF154 ZNF180 ZNF202 ZNF207 ZNF212 ZNF219 ZNF22 ZNF222 ZNF225 ZNF226 ZNF254 ZNF276 ZNF280B ZNF280D ZNF282 ZNF33B ZNF34 ZNF385D ZNF395 ZNF428 ZNF430 ZNF440 ZNF444 ZNF451 ZNF484 ZNF510 ZNF574 ZNF589 ZNF606 ZNF609 ZNF629 ZNF671 ZNF675 ZNF787 ZNF79 ZNHIT3 ZPR1 ZSWIM1 ZSWIM8 ZWINT
